Gene lists read by software from the paper's tables and supplementary files (Rummagene). Names were converted to human gene symbols, whatever the organism studied; row order is not kept.

Genes (5): IFNA2, IFNB1, IFNG, IFNL1, IFNL2
Column: Supplementary_material-Suppl.1-s1.docx-1-Gene_name

Paper: PMC13609186
